Paper: PMC12780022
Source: Rummagene, which extracts columns of genes from supplementary tables. Genes are given as human symbols even where the study used another organism, and not in the table's order.

Column: 41598_2025_Article_30390.nxml-Table_5-Goaf_area
Genes (5): PRB3, C6orf47, BAG6, CLIC1, GPANK1
